Paper: PMC3309482
Source: Rummagene, which extracts columns of genes from supplementary tables. Genes are given as human symbols even where the study used another organism, and not in the table's order.

Column: tp201136a.nxml--Polymorphism
Genes (7): ADCYAP1R1, BDNF, COMT, DRD2, DRD4, MAOA, NPSR1
